Paper: PMC13783600
Source: Rummagene, which extracts columns of genes from supplementary tables. Genes are given as human symbols even where the study used another organism, and not in the table's order.

Column: 12859_2026_6728_MOESM1_ESM.pdf-12-SAT1
Genes (5): HLA-B, HLA-E, IFNGR2, JAK2, STAT1

Column: 12859_2026_6728_MOESM1_ESM.pdf-12-Unnamed_6
Genes (5): B2M, CDKN1A, SEC11C, STAT1, TXNDC17
